Paper: PMC10758965
Source: Rummagene, which extracts columns of genes from supplementary tables. Genes are given as human symbols even where the study used another organism, and not in the table's order.

Column: main.nxml--Enzyme
Caption: in mammalian cells. According to this database, the eight one-carbon metabolism enzymes listed in **Table 1**  PTMs of one-carbon metabolism enzymesSHMT1SHMT2MTHFD1MTHFD2MTHFRDHFRTYMSALDH1L1
Genes (8): ALDH1L1, DHFR, MTHFD1, MTHFD2, MTHFR, SHMT1, SHMT2, TYMS
